Paper: PMC5358930
Source: Rummagene, which extracts columns of genes from supplementary tables. Genes are given as human symbols even where the study used another organism, and not in the table's order.

Column: main.nxml--Gene_Name
Caption: the primary tumor and single cell suspensions from the PDX tumor at passage 5 (**Table 2**)  Copy Number Variations Seen in Patient (No. 395)-Derived XenograftCDKN2ATP53VHLDDR2SRCTOP1AURKBFLT3MTORPTCH2
Genes (10): AURKB SRC TP53 MTOR PTCH2 TOP1 VHL FLT3 DDR2 CDKN2A

Column: mmc3.xlsx-Sheet1-Table_S1_Panel_designed_to_enrich_exons_of_83_cancer-related_genes
Caption: Table S1Panel Designed to Enrich Exons of 83 Cancer-Related Genes
Genes (80): CSF1R FLT3 STK11 BRAF NF1 PTEN CDKN2A TOP1 JAK2 IDH2 SRC KDR ARID2 NTRK1 BRCA2 APC BCL2 ATRX ARID1B AKT3 SMARCB1 AURKB SMO MPL ERBB3 VHL EPHB4 CDK6 KIT FGFR1 EZH2 ITK ALK PTPN11 IGF1R PTCH2 ERBB4 MET JAK3 ARID1A PDGFRB ATM AKT2 PTCH1 FGFR3 FBXW7 GNA11 RB1 HNF1A NPM1 NRAS SMAD4 BRCA1 PDGFRA PIK3R1 DDR2 JAK1 PIK3CA IDH1 GNAQ AKT1 MTOR TP53 MLH1 GNAS RET EGFR CDH1 CDK4 KRAS HRAS ERBB2 SYK MDM2 FGFR2 AURKA ROS1 ABL1 NOTCH1 CTNNB1
